Paper: PMC11565796
Source: Rummagene, which extracts columns of genes from supplementary tables. Genes are given as human symbols even where the study used another organism, and not in the table's order.

Column: NIHPP2024.10.29.620300v1-supplement-1.pdf-7-BANK1
Genes (9): CD19, JCHAIN, SELL, IL7R, GZMB, MS4A1, CTLA4, CD8B, TCF7

Column: NIHPP2024.10.29.620300v1-supplement-1.pdf-7-PTPRC
Genes (7): CD8A, PDGFRA, CD3D, CD19, MS4A1, BANK1, NCOR2
